Paper: PMC7804400
Gene lists read by software from the paper's tables and supplementary files (Rummagene). Names were converted to human gene symbols, whatever the organism studied; row order is not kept.

Column: 41598_2020_Article_79990.nxml--Gene
Caption: to ensure a high number of heterozygous samples. The results are summarized in Table **3**  Allelic expression analysis results for five Parkinson’s disease-associated genes in blood samplesBCKDKRAB7L1NUCKS1LZTS3MCCC1
Genes (5): BCKDK, MCCC1, NUCKS1, LZTS3, RAB29
